Paper: PMC4872073 (part 2 of 4)
Gene lists read by software from the paper's tables and supplementary files (Rummagene). Names were converted to human gene symbols, whatever the organism studied; row order is not kept.

Column: supp_gkv1528_nar-02930-x-2015-File004.xlsx-Table_S2A-Unnamed_4
Caption: SUPPLEMENTARY DATA
Genes (1131): AAK1, AASS, ABCA1, ABCA4, ABCC11, ABCD3, ABI2, ACAP2, ACBD3, ACSS3, ACTR3, ACVR1, ACVR1B, ACVR2A, ADD3, ADGRF4, ADGRG6, ADGRL3, ADRA1A, ADRA2A, AEBP2, AFTPH, AGA, AGAP1, AGO2, AGR2, AGTPBP1, AGXT, AHI1, AKAP6, ALCAM, ALDH2, ALDH3A2, ALG10B, ALG9, ALPP, AMFR, AMOTL1, AMPD3, ANGPT2, ANKLE2, ANKS1B, ANO3, ANP32A, AP3M2, AP5M1, APBB2, APC, APMAP, APOBEC3B, APP, AQR, ARAP2, ARFGAP3, ARFIP1, ARHGAP12, ARHGAP18, ARHGAP21, ARHGAP26, ARHGAP35, ARHGAP39, ARHGEF38, ARID1A, ARID2, ARID5B, ARPP19, ARRDC3, ARRDC4, ARSA, ASAP2, ASAP3, ASCC3, ASPH, ASS1, ASTN2, ATAD1, ATAD2B, ATF1, ATF6, ATF6B, ATG101, ATG7, ATL2, ATP11A, ATP13A3, ATP2A2, ATP2B1, ATP2C1, ATP6AP2, ATP6V0A2, ATP6V1C2, ATP6V1H, ATP8A1, ATP8B1, ATXN1, ATXN2L, AZIN1, B4GALNT1, BACH1, BAG5, BAGE, BAHCC1, BAHD1, BAZ1B, BAZ2B, BBX, BCAP29, BCAR3, BCAS3, BCAT1, BCL10, BCL11B, BCL6, BCL9, BCL9L, BCLAF3, BCOR, BEST1, BEX4, BFAR, BHLHA15, BHLHE41, BIRC3, BIRC6, BMAL1, BMAL2, BNIP3L, BPNT2, BRAF, BRD1, BTG1, BUB3, C11orf58, C22orf23, C5orf15, CA1, CACUL1, CALCRL, CAMK1D, CAPRIN1, CAPS, CASK, CASP8, CAST, CBFB, CBX4, CCBE1, CCDC15, CCDC40, CCDC90B, CCDC91, CCND1, CCNDBP1, CCSAP, CD164, CD2AP, CD55, CD93, CDC42BPA, CDC42SE2, CDC50A, CDCA2, CDH1, CDH15, CDK1, CDK14, CDK5RAP2, CDK6, CDKAL1, CDKL1, CDKN1B, CDKN2AIP, CDKN2B, CDKN3, CDNF, CDON, CDV3, CDYL, CEBPB, CEBPG, CEMIP, CENPE, CENPU, CEP120, CEP164, CEP20, CEP290, CEP43, CEP57, CERK, CFAP70, CGGBP1, CHAC1, CHCHD4, CHD1, CHRM3, CILK1, CIT, CKAP5, CLASP1, CLCN4, CLDN12, CLDN7, CLEC1A, CLIC4, CLINT1, CLVS1, CMKLR2, CMSS1, CNNM2, CNNM4, CNOT6, CNOT6L, CNST, CNTRL, COG3, COL16A1, COL22A1, COLGALT2, CPEB3, CPEB4, CPLANE1, CPS1, CPT1A, CREB3L2, CREBBP, CREBRF, CRELD2, CRTC3, CSF3R, CSGALNACT2, CSNK1G1, CSNK1G3, CTBS, CTDSP2, CTH, CTIF, CTNND1, CUL3, CXADR, CXCL8, CXXC4, CYB561, CYFIP2, CYP1B1, CYP4V2, CYTH4, DAP, DCP2, DCUN1D1, DDC, DDHD1, DDIT3, DDX53, DDX6, DENND1B, DEPDC1, DEPDC1B, DGKB, DHRS3, DHX40, DLG5, DLGAP5, DLX2, DMC1, DNAH5, DNAJB12, DNAJB14, DNAJB4, DNAJC3, DNMT3A, DOCK3, DOP1A, DPY19L3, DPYSL2, DR1, DSP, DST, DTD2, DUT, DYNC1H1, DYNC2H1, DYRK1A, EBAG9, EDEM1, EDEM3, EEA1, EEF1E1, EEF2, EFCAB10, EFCAB13, EFCAB6, EFCAB7, EFHD1, EHF, EIF2S2, EIF4E3, EIF4G2, ELN, EMB, EMSY, ENAH, ENTPD3, EP300, EPB41L5, EPC2, EPHX1, ERBIN, ERC1, ERCC6L2, ERI2, ERMARD, ERN1, ERO1A, ERRFI1, ESCO2, ESRP1, ETNK1, ETV1, EXOC6, EXPH5, EXT1, EZH2, FAM120A, FAM13B, FAM3C, FAM8A1, FAT1, FBXL14, FBXL20, FBXL3, FBXO21, FBXO25, FBXO30, FBXO4, FBXW7, FER1L5, FER1L6, FERMT2, FGD4, FGF13, FGFR2, FGGY, FICD, FLRT3, FNDC3B, FOXD1, FOXG1, FOXJ3, FOXL2, FOXO1, FOXP1, FRAS1, FRS2, FTH1, FURIN, FYN, FZD3, FZD6, GAB1, GABARAPL2, GABRB3, GALC, GALM, GALNT3, GALNT4, GALNT7, GAN, GANC, GAPVD1, GAS2L3, GASK1B, GATM, GBE1, GDAP2, GDF9, GET1, GGH, GHITM, GLCE, GLDN, GLI2, GLIS3, GLP1R, GNA13, GNAI3, GNG12, GNPAT, GOLM2, GORASP2, GOT1, GPAM, GPD1L, GPD2, GPR137B, GRAMD1B, GRHL1, GRK2, GRK3, GSE1, GSK3B, GSKIP, GTF2A1, GULP1, H6PD, HACD2, HACE1, HBP1, HDAC4, HDGFL3, HDLBP, HECTD2, HIPK2, HIVEP2, HLCS, HMGN4, HNF1B, HNF4G, HNRNPH1, HNRNPUL1, HOPX, HOXB9, HRK, HS2ST1, HS3ST1, HSD17B12, HSPA9, IBTK, ICA1, ID4, IDH1, IFI35, IFNAR1, IFT54, IFT70A, IGF1, IGF2R, IGFBP4, IGFBP7, IKZF2, IL2RB, IL6ST, INCENP, ING3, INO80D, INTS3, IPMK, IRAK1BP1, IRF1, IRF2BP2, IRS1, IRS2, ISL2, ITGA5, ITGA6, ITGB2, ITGB5, ITPRIP, ITSN2, JADE1, JADE2, JAK1, JAK2, JAM3, KAZALD1, KCMF1, KCNAB1, KCNG1, KCNK1, KCNU1, KDELR2, KDM1B, KDM3A, KDM4A, KDM7A, KIF1B, KIF21A, KIF26B, KIF3B, KIF5B, KIFAP3, KLF3, KLF4, KLHL31, KLHL5, KMT2C, KRAS, KRT24, KSR2, LAMB4, LAMC1, LAMP3, LANCL1, LAPTM5, LARP6, LATS1, LBR, LCLAT1, LCOR, LGMN, LGR6, LHFPL2, LHX9, LIMD1, LIMS1, LIN9, LIPA, LIPM, LMBRD1, LMLN, LMO4, LMTK2, LNX2, LONRF1, LONRF2, LPO, LPP, LRATD2, LRIF1, LRP12, LRP6, LRRC24, LRRC37A3, LRRC8D, LRRCC1, LSG1, LSM14A, LTBP2, LUZP2, MACF1, MACO1, MAL2, MAML3, MAN1A2, MANBA, MANEA, MANF, MANSC1, MAP1B, MAP1LC3B, MAP3K1, MAP3K20, MAP4, MAP9, MARCKS, MARF1, MARK1, MBNL1, MBNL2, MCCC2, MCFD2, MCHR2, MCUR1, ME1, MECOM, MED10, MED13, MED13L, MEF2A, MEGF8, MELTF, MERTK, MESD, METTL15, MFSD6, MGA, MGAT4A, MGAT4C, MIA2, MIER3, MIS18BP1, MKRN1, MMD, MME, MMP13, MMP16, MMS22L, MNX1, MOCOS, MON1B, MOSPD1, MOV10L1, MPHOSPH9, MPV17L, MRPS35, MRTFB, MTDH, MTF1, MTHFD1L, MTMR12, MTMR7, MUC15, MUTYH, MYBL1, MYO1E, NAALADL2, NANOS1, NAPG, NARS1, NAT2, NAV2, NAV3, NBEA, NCAPG2, NCAPH, NCOA2, NCOA6, NCOA7, NCOR1, NDE1, NDFIP1, NDRG1, NEBL, NECTIN3, NEK10, NEK2, NEK7, NEMP1, NEMP2, NEURL1B, NFE2L1, NFE2L2, NFIA, NFIB, NFIL3, NHLRC3, NIBAN1, NIPBL, NIPSNAP3B, NKIRAS1, NLGN1, NMNAT2, NOLC1, NOX4, NPBWR1, NPHP4, NPRL3, NR2F2, NRF1, NSD1, NSD2, NT5C3A, NT5E, NTNG1, NUAK1, NUDT12, NUF2, NUMB, NUP214, NUSAP1, NXPE1, NXPH4, OAT, ODC1, ODF2, OPRK1, OR51E2, OSBPL3, OSBPL6, OSMR, PABPC1, PACSIN2, PAFAH1B1, PAK6, PANK3, PANX2, PAPPA, PARP8, PAWR, PBX1, PCF11, PCGF5, PCM1, PCMTD1, PDE2A, PDE4D, PDE8B, PDIA2, PDIA4, PDIA6, PDP1, PER2, PGAP1, PGRMC2, PHACTR2, PHC3, PHF3, PHYKPL, PIGT, PIKFYVE, PIP4P2, PITX2, PJA2, PLA2G4E, PLAC1, PLAG1, PLAGL1, PLCB1, PLEKHA1, PLEKHA3, PLEKHF2, PNPO, POC1A, POFUT1, POLE, POU2AF1, POU2F1, POU6F2, PPARGC1B, PPIP5K2, PPM1A, PPM1K, PPP1CB, PPP1R15A, PPP1R15B, PPP1R2, PPP2R1B, PPP2R2C, PPP4R3A, PRDM1, PRDX4, PRELID3A, PRKAA2, PRKACB, PRKDC, PRKG2, PRNP, PRPH, PRPS2, PRRC2B, PRRG4, PSAT1, PSEN1, PSRC1, PTCD2, PTGR2, PTHLH, PTMA, PTP4A1, PTP4A2, PTPN12, PTPN13, PTPN14, PTPRG, PTPRJ, PYGB, PYGO1, PYROXD1, QKI, QRFPR, RAB11FIP2, RAB21, RAB27A, RAB2A, RAB39B, RAB3GAP1, RAB3GAP2, RAD23B, RAD54B, RALGPS2, RANBP2, RAPGEF2, RAPGEF3, RAPH1, RB1CC1, RBBP5, RBBP8, RBL2, RBM12B, RBM24, RBM47, RBSN, RCN1, RDX, REEP3, REL, REST, RFC3, RFK, RFX3, RFX7, RGMB, RGS5, RICTOR, RIMS2, RIOX2, RNASE4, RNF144B, RNF145, RNF169, RNF182, RNF19A, RNF213, RNF32, ROCK1, ROCK2, ROR1, RPN1, RPS6KA2, RPS6KA6, RPTOR, RREB1, RRP12, RSL24D1, RSRC1, RSU1, RTN3, RTN4, RYR2, S100P, SAP30L, SARAF, SATB1, SAXO6, SBF2, SC5D, SCAI, SCLT1, SCN4A, SCNN1B, SCOC, SCUBE3, SDSL, SEC11C, SEC22B, SEC24D, SEL1L, SELENOI, SENP6, SEPHS1, SERINC1, SERTAD2, SETD7, SFT2D1, SH3BGRL2, SH3BP2, SH3KBP1, SHANK3, SHCBP1, SHISA3, SIAH1, SIL1, SIPA1L1, SIPA1L2, SIX4, SLC12A2, SLC15A1, SLC16A1, SLC16A14, SLC16A6, SLC18B1, SLC1A4, SLC1A5, SLC22A11, SLC22A5, SLC25A36, SLC25A38, SLC29A3, SLC2A13, SLC2A3, SLC30A5, SLC30A6, SLC30A9, SLC35A3, SLC35B3, SLC35F5, SLC36A4, SLC38A10, SLC41A2, SLC44A1, SLC4A10, SLC4A11, SLC4A4, SLC5A3, SLC60A1, SLC6A9, SLC7A1, SLC7A11, SLC7A5, SLC9A1, SLC9A6, SLC9A8, SLFN5, SLPI, SLTM, SMAD1, SMAD2, SMARCA5, SMC3, SMOX, SNX22, SNX24, SOAT1, SOCS6, SON, SORL1, SP4, SPAG1, SPAST, SPATA6, SPATC1, SPIRE1, SPOCK1, SPOPL, SPPL2A, SPRED2, SPTLC1, SRBD1, SRGAP2, SRXN1, SSR3, SSX2IP, STAG1, STC2, STEAP2, STK17A, STK17B, STK24, STK38L, STOX1, STT3B, STX16, STXBP5, SUSD6, SVIL, SYDE2, SYK, SYNE3, SYPL1, SYT1, TAB2, TACC1, TACC3, TANC1, TANC2, TAPT1, TARS1, TBC1D16, TBC1D24, TBC1D5, TBCEL, TBL1X, TBL1XR1, TCF12, TDRD1, TENM2, TENM4, TES, TET2, TFAP2A, TFPI, TGIF1, THBS1, THNSL2, THRB, THSD4, TIA1, TIPRL, TJP1, TLCD2, TLE1, TLR6, TMBIM6, TMC3, TMC5, TMED10, TMED2, TMEM106C, TMEM140, TMEM161B, TMEM170B, TMEM182, TMEM212, TMEM260, TMEM263, TMEM268, TMEM33, TMEM38B, TMEM45A, TMEM65, TMEM67, TMEM87A, TMEM87B, TMTC2, TMX1, TNFAIP8, TNFRSF1A, TNFRSF21, TNFSF18, TNKS, TNPO1, TNRC6B, TNS3, TOMM20, TOP2B, TOX3, TP53BP2, TPD52, TRAF3IP2, TRAK2, TRAM1, TRAPPC10, TRIM13, TRIM2, TRIM23, TRIM29, TRIM52, TRIQK, TRPS1, TRPV3, TRUB1, TSC22D2, TSEN15, TSLP, TSNAX, TSPAN13, TSPYL2, TSSK6, TTC13, TTC32, TTC39B, TTC39C, TTC7A, TTC7B, TULP4, TWF1, TXNDC16, TXNRD1, UAP1, UBE2J1, UBE4A, UBL3, UBP1, UBR3, UBXN4, UBXN7, UCHL5, ULK2, ULK4, UNC5B, USP1, USP10, USP12, USP14, USP24, USP25, USP3, USP36, USP42, USP46, USP6NL, VEGFA, VEZF1, VGLL4, VPS13C, VPS13D, VPS26C, VPS37A, WAC, WARS1, WASL, WDR1, WDR11, WDR19, WEE1, WEE2, WFS1, WIPF2, WNK1, WNT5A, WNT5B, XBP1, XIAP, XPOT, XPR1, YIPF5, YKT6, YPEL5, YTHDC2, YTHDF3, YWHAB, ZBED5, ZBTB1, ZBTB10, ZBTB2, ZBTB20, ZBTB38, ZBTB41, ZBTB43, ZC3H12C, ZC3H4, ZC3HAV1, ZCCHC7, ZDBF2, ZDHHC11, ZDHHC20, ZDHHC21, ZFAND2A, ZFAND5, ZFHX3, ZFHX4, ZFP36L1, ZFP62, ZFP90, ZFYVE9, ZHX2, ZIC5, ZMAT3, ZMYND11, ZMYND8, ZNF100, ZNF217, ZNF281, ZNF365, ZNF462, ZNF467, ZNF507, ZNF518B, ZNF594, ZNF596, ZNF608, ZNF619, ZNF621, ZNF664, ZNF704, ZNF727, ZNF740, ZNF770, ZNRF2, ZPLD1, ZZZ3

Column: supp_gkv1528_nar-02930-x-2015-File004.xlsx-Table_S2A-Unnamed_5
Caption: SUPPLEMENTARY DATA
Genes (1203): ABCB1, ABCB9, ABCC8, ABCG1, ABHD11, ABHD17C, ABLIM3, ABTB2, ACADM, ACAT1, ACOT2, ACOX3, ACP3, ACSM1, ACTR6, ADAM22, ADAMTS1, ADAMTS17, ADAMTS7, ADAMTSL3, ADAMTSL4, ADARB1, ADCY1, ADI1, ADIPOR2, ADORA2A, ADRB1, ADRB2, ADSS1, ADSS2, AFAP1L1, AGAP3, AGPAT3, AGTRAP, AIDA, AKT1, AKT3, ALDH3B2, ALOX15, ALOXE3, ALX4, AMACR, ANK3, ANKH, ANKRD46, AP1B1, AP1G2, AP1S1, AP2A2, APCDD1, APOD, APOL3, APPL2, ARF6, ARG1, ARHGAP27, ARHGAP45, ARHGEF10, ARHGEF16, ARHGEF17, ARHGEF19, ARHGEF26, ARHGEF3, ARL15, ARL4C, ARRB1, ARVCF, ASPNAT, ATG9B, ATOH8, ATP23, ATP5PF, ATP6V0E1, ATP6V1E1, ATP6V1F, ATPAF1, AVEN, B4GALNT3, BACE2, BAIAP2, BAIAP3, BARX2, BBS12, BBS2, BCAR1, BCAS1, BCAT2, BCHE, BCKDHB, BCL2L1, BCR, BDH1, BEGAIN, BEND5, BID, BIK, BIN1, BLNK, BOC, BOK, BPHL, BRDT, BRF1, BRI3, BTBD1, BTBD6, BTG2, BZW1, BZW2, C14orf132, C1QTNF1, C1orf116, C3orf52, C7orf25, CA12, CA8, CABP7, CACNA1C, CADM1, CALML4, CAMK2D, CAPN13, CAPN2, CAPNS1, CASP7, CAVIN1, CBR1, CBR3, CBX2, CBX6, CBX8, CCAR2, CCDC167, CCDC3, CCDC88C, CCND3, CCNG2, CCNQ, CD163L1, CD200, CD24, CD276, CD34, CD47, CD59, CD82, CD9, CDC25A, CDC42EP3, CDC42EP4, CDCA7, CDH24, CDH7, CDIPT, CDK18, CDK2AP1, CDK5R1, CDK8, CDYL2, CEBPA, CELSR2, CENPT, CENPV, CES4A, CETN3, CFAP91, CGNL1, CGREF1, CHADL, CHD1L, CHD7, CHDH, CHMP4B, CHPT1, CHRM1, CHRNA5, CHST10, CIMAP3, CISD1, CITED2, CLCA2, CLCN2, CLIC5, CLN5, CLYBL, CMIP, CMPK2, CMTM7, CMTM8, CNIH3, CNKSR3, CNNM1, COA3, COA6, COG2, COL18A1, COL28A1, COL3A1, COL6A1, COL9A2, COLEC12, COMMD7, COMTD1, COPRS, COPS7A, COQ3, COQ8A, CORO2A, COX10, COX6A1, COX6C, COX7C, CPA6, CPAMD8, CPE, CPNE7, CPQ, CPSF1, CRADD, CREB5, CRISPLD1, CRYL1, CRYM, CSNK1E, CSRNP1, CSRP1, CTNND2, CTPS2, CTSH, CTXN1, CXCL14, CXXC5, CYB561A3, CYB5A, CYP2J2, CYP7A1, CYRIA, CYTH1, CYTH3, DACH1, DAGLB, DAPK1, DAPK2, DBI, DBNDD1, DCBLD2, DCTPP1, DDX10, DDX11, DDX28, DEFB132, DEGS1, DEGS2, DFFB, DGCR6, DGKQ, DGLUCY, DHRS12, DHX35, DIO1, DIPK1A, DIPK2B, DLG2, DLL1, DLL3, DMAC2L, DNAAF2, DNAH6, DNAJC5, DNAJC6, DNASE1, DNASE1L1, DNASE1L3, DOCK4, DOP1B, DPP4, DTD1, DUSP10, DUSP14, DUSP2, EBPL, ECHDC3, ECI2, EDN2, EDRF1, EED, EEFSEC, EEPD1, EFR3B, EGFLAM, EGLN3, EIF1B, EIF4E2, EIF4ENIF1, EIF5B, EIF6, ELAC2, ELAPOR1, ELF3, ELF5, ELOVL2, ELOVL3, ELOVL6, ELP6, EMC3, EMC8, ENGASE, ENOX1, ENTREP2, EPAS1, EPDR1, EPHB3, EPHB6, EPHX4, EPN3, ERCC3, ERG28, ERI3, ESD, ETNPPL, ETS2, EVL, EXOC7, EYA2, F11R, F3, FA2H, FAAH, FAAP100, FABP5, FABP6, FADD, FAM110A, FAM111A, FAM111B, FAM171A2, FAM241B, FAM3B, FAM3D, FAM53B, FAN1, FARS2, FASN, FASTKD1, FASTKD3, FBXL5, FBXL7, FBXO10, FBXO38, FERMT1, FGD3, FGF18, FGFR3, FGFR4, FHDC1, FHIT, FHOD3, FIS1, FKBP3, FKBP4, FNTA, FOXH1, FRMD6, FRMD8, FTL, FTO, FYCO1, FZD5, FZD9, GABARAPL1, GADD45B, GADD45G, GALK1, GALNT11, GALNT14, GALNT18, GAPDHS, GAS2L1, GAS6, GATB, GBP5, GCA, GCNT2, GCOM1, GCSAM, GDAP1, GFOD2, GHR, GINS4, GJA3, GJB1, GJD3, GLIS1, GLMN, GLRX, GLS2, GLYATL1, GLYATL3, GMPR, GNAI1, GNAI2, GNB2, GOLIM4, GOT2, GPER1, GPI, GPR156, GPR158, GPR161, GPR176, GPRC5C, GRAMD1A, GRAMD1C, GRB10, GRB14, GREB1, GRHPR, GRIN1, GRIN3A, GRIN3B, GRPEL1, GRTP1, GSC, GSN, GSTA1, GSTA2, GSTA4, GSTK1, GSTM4, GSTO1, GTF2E2, GTF2H5, GTF2I, GTF3A, GTF3C6, H2AJ, H2BC5, HADH, HADHB, HCCS, HDHD3, HEBP2, HECTD3, HELZ2, HEMK2, HERC5, HES6, HES7, HEY1, HIBADH, HIP1, HLX, HMG20B, HMGB1, HMGN3, HOXA10, HOXB13, HOXC12, HOXC13, HOXC5, HOXC8, HPCAL1, HPF1, HS3ST3B1, HS6ST1, HSBP1, HSD3B1, HSF2, HSP90AA1, HSPA1B, HSPA4L, HSPA8, HSPB1, HTR7, IAH1, ID2, ID3, IDH2, IDI1, IFNGR2, IFNLR1, IGFBP2, IGSF5, IKBKB, IKBKE, IL15RA, IL1RN, IL32, IL38, IL4R, IL6R, ILDR1, ILRUN, INPP5A, IQGAP2, IRX3, IRX5, ISX, ITGA1, ITGA3, ITGB1BP1, ITGB6, ITPKB, ITPRID2, IVD, JAKMIP1, JKAMP, JUN, KALRN, KATNAL1, KAZN, KCNC4, KCNG3, KCNIP3, KCNK13, KCNK15, KCNK5, KCNN2, KCNS3, KCTD1, KCTD12, KDM4B, KDM8, KEAP1, KHDRBS3, KIAA1586, KIF21B, KIF3C, KIFC3, KIT, KLC2, KLF6, KLHDC8B, KLHL20, KLHL25, KLHL41, KLRG2, KPNA5, KRABD3, KRT2, KRT8, KRTAP3-3, LAD1, LARGE1, LDAF1, LDB1, LDHD, LDLR, LDLRAD3, LFNG, LHX6, LIN7B, LIPH, LLGL2, LMF1, LMO7, LOXL1, LPCAT3, LPIN3, LRFN2, LRFN4, LRP3, LRP4, LRRC26, LRRC52, LRRC7, LRRC8E, LRRN1, LRRTM1, LSM1, LSM10, LSM14B, LSM3, LSM6, LSMEM2, LXN, LYN, LYPD6, LYRM4, LZTS2, MACROD1, MAFB, MALL, MAP2, MAP2K3, MAP3K6, MAPRE1, MAPT, MARCKSL1, MARK2, MAST1, MCF2L, MCM2, MCM5, MCM8, MDGA1, MDGA2, MDH1, MDH2, MED12L, MED27, MED31, MED9, METAP2, MEX3A, MEX3B, MFAP1, MFGE8, MGST2, MICAL1, MICALL2, MID1, MIX23, MLKL, MLLT1, MLPH, MLXIP, MMEL1, MNAT1, MPC1, MPP1, MPP2, MPZL2, MRM1, MRPL13, MRPL14, MRPL16, MRPL27, MRPL34, MRPL36, MRPL37, MRPL4, MRPL43, MRPL58, MRPS18A, MRPS24, MRPS25, MRPS33, MRPS5, MRPS9, MSL1, MSRB2, MTERF1, MTERF2, MTFMT, MTHFS, MTMR14, MTRES1, MTRF1L, MTSS2, MTX2, MVK, MYB, MYC, MYLIP, MYO1B, MYO1D, MYOF, MZT2B, N4BP3, NABP1, NBEAL2, NCALD, NCS1, NDUFA10, NDUFA12, NDUFA8, NDUFAF6, NDUFAF8, NDUFB4, NDUFS4, NDUFS5, NEDD9, NEK11, NEK6, NEURL3, NFATC1, NFE2L3, NFKB1, NFKBIA, NFRKB, NGF, NHERF1, NINL, NKX2-3, NKX3-1, NOM1, NOS3, NOSTRIN, NOX5, NPC1, NPR3, NQO1, NR2F6, NR3C1, NR4A1, NR4A2, NRARP, NRXN1, NT5DC3, NTM, NTMT1, NUAK2, NUCLEOLIN, NUDT14, NUDT16, NUFIP1, NVL, OAZ1, OPN3, ORAI1, ORC1, ORMDL2, OSBPL5, OSR2, OXSM, P2RX4, P2RY2, P3H2, P4HA3, PABPC4, PACSIN3, PAK1, PAK2, PAK4, PALMD, PARP10, PASK, PATZ1, PBXIP1, PCBD1, PCCB, PCTP, PDCD5, PDE1A, PDE3B, PDE9A, PDHA1, PDRG1, PDZD8, PDZRN3, PEBP4, PEX14, PEX2, PFDN2, PFKFB3, PGAP6, PGBD5, PHC2, PHF11, PHLDA2, PHLDA3, PIGC, PIGZ, PIK3AP1, PIK3R3, PIM1, PIM3, PIN4, PIP4K2A, PITX1, PLCB2, PLCG2, PLCH1, PLCL2, PLEKHB1, PLEKHF1, PLEKHG3, PLEKHG6, PLIN3, PLLP, PLXDC1, PLXNB3, PMEL, PMEPA1, PMM1, PMP22, PNMA3, PODXL, POFUT3, POLA2, POLB, POLG, POLG2, POLR2F, POLR3H, POLR3K, POU2F3, PPFIA4, PPFIBP2, PPIF, PPM1H, PPP1R3B, PPP2R1A, PPP2R2D, PPP2R3A, PPP5C, PPP6R2, PREP, PREX1, PRKAG2, PRKCH, PRKCZ, PRMT7, PRODH, PROM2, PRXL2A, PSD4, PSMG1, PTGFR, PTGFRN, PTK2B, PTK7, PTP4A3, PTPN6, PTPRC, PTPRD, PUDP, PYGL, PYM1, QTGAL, QTRT2, RAB3B, RAB4A, RAD51, RAG2, RAI14, RALB, RAP1GAP, RAPGEF4, RASSF8, RBBP7, RBFOX2, RBMX2, RELL2, REPIN1, RETREG1, REX1BD, REXO2, RFC2, RGS10, RGS14, RGS17, RHBDF1, RHOB, RHOBTB1, RHOBTB3, RHOF, RHOU, RHPN2, RIDA, RILPL2, RIPK4, RMDN2, RNF212, RNF43, RNF44, RNF7, ROR2, RPAIN, RPIA, RPL13, RPL22L1, RPL26L1, RPL27A, RPL3, RPL31, RPL35A, RPL37A, RPL38, RPL5, RPLP1, RPP25, RPP40, RPRM, RPRML, RPS12, RPS20, RPS23, RPS24, RPS28, RPS29, RPS5, RPS6KA4, RPUSD2, RPUSD4, RRAS, RRM1, RRP8, RSPH1, RTL8C, RTN4R, S100A11, S100A13, S1PR2, S1PR3, SALL4, SAMD11, SBK1, SCAND1, SCARF2, SCCPDH, SCFD2, SCGB1D2, SCGN, SCN2A, SCNN1D, SCP2, SCUBE2, SCYL1, SDC1, SDC2, SDF4, SDHA, SDHAF2, SDK2, SELENBP1, SELENOP, SELENOW, SEMA3F, SEMA4B, SEMA6D, SERPINH1, SERPINI1, SESN1, SESN3, SFXN1, SGK1, SH2B2, SH2D2A, SH3PXD2B, SHQ1, SIDT2, SIK1, SIN3B, SIRAL2, SIVA1, SKI, SKOR1, SLC12A7, SLC19A1, SLC20A1, SLC25A10, SLC25A17, SLC25A20, SLC25A39, SLC25A48, SLC25A5, SLC29A1, SLC2A1, SLC2A12, SLC2A6, SLC2A8, SLC35F3, SLC36A1, SLC37A1, SLC38A7, SLC38A9, SLC44A3, SLC45A3, SLC45A4, SLC4A3, SLC52A3, SLC6A11, SLC6A6, SLC7A7, SLC7A8, SMAD3, SMAD6, SMARCD2, SMCO4, SMIM12, SMIM20, SMIM29, SMIM3, SMPDL3B, SMUG1, SMYD3, SNAI3, SNRPB, SNRPD1, SNRPE, SNRPN, SNTB2, SNX2, SNX7, SNX8, SORBS1, SOX11, SOX4, SP5, SPAG17, SPAG6, SPDEF, SPECC1, SPHK1, SPIN2B, SPTBN5, SQOR, SRC, SREBF1, SRF, SRGAP3, SRP14, SSBP3, SSBP4, ST3GAL3, ST3GAL5, ST6GALNAC5, STAB2, STARD5, STEAP3, STIM2, STK32C, STK33, STMN2, STN1, STX18, STX1A, STXBP6, SUCLG1, SUCLG2, SUGCT, SUSD1, SUSD4, SV2C, SYBU, SYCP3, SYNM, SYT4, SYT7, SYTL2, TACSTD2, TAMALIN, TANGO6, TAOK3, TARBP1, TATDN1, TBC1D10A, TBC1D14, TBC1D22A, TBC1D22B, TBC1D2B, TBCC, TBCD, TBKBP1, TBX1, TBX3, TCF25, TCF3, TCIRG1, TEAD4, TEF, TERF2IP, TERT, TESK2, TEX264, TFAP2C, TFEB, TFF1, TFF2, TFR2, TGM3, TGM6, THBS4, TIMM22, TINAGL1, TIPARP, TKT, TLL1, TLL2, TLR5, TM2D1, TM4SF1, TM7SF2, TMC1, TMC7, TMED3, TMEFF2, TMEM117, TMEM131L, TMEM132B, TMEM134, TMEM141, TMEM14B, TMEM158, TMEM161A, TMEM164, TMEM177, TMEM205, TMEM223, TMEM266, TMEM45B, TMEM51, TMEM53, TMEM62, TMPRSS11D, TMPRSS11E, TMPRSS2, TMSB10, TOLLIP, TOM1, TOX2, TP53I3, TP63, TPBG, TPM1, TRA2A, TRADD, TRAF2, TRAF4, TRAP1, TRAPPC9, TRIM14, TRIM36, TRIT1, TRMU, TRNP1, TRPV6, TSPAN14, TSPAN3, TSPAN5, TSPAN8, TSPO, TTC8, TTI1, TTLL11, TUBA1A, TUBB, TUBB3, TXN, TXNRD2, TYRO3, UBAC1, UBB, UBE2D4, UBE2H, UBE2L3, UBL4A, UCP2, UGCG, UHRF1, ULK3, UMPS, UNC119, UNC5A, UNC93B1, UQCC1, UQCC2, UQCC5, UQCRB, UQCRFS1, URB2, UVRAG, UXS1, VAC14, VASH2, VDAC1, VIPR1, VPS18, VPS4A, VPS8, VSTM2L, VWA2, WARS2, WASHC3, WDR12, WDR13, WDR26, WDR4, WNK3, WNT2B, WNT7B, WWC1, YPEL2, ZBTB46, ZBTB47, ZBTB7A, ZBTB7C, ZC3H12A, ZC3HC1, ZC4H2, ZDHHC1, ZDHHC14, ZDHHC16, ZDHHC7, ZFTA, ZFYVE21, ZFYVE28, ZNF30, ZNF337, ZNF395, ZNF438, ZNF454, ZNF503, ZNF512B, ZNF593, ZNF672, ZNF823, ZNG1B, ZPR1, ZSCAN2, ZSWIM6

Column: supp_gkv1528_nar-02930-x-2015-File004.xlsx-Table_S2C-CREB1_FoxA1_Target_Genes
Caption: SUPPLEMENTARY DATA
Genes (958): ABCA1, ABCA12, ABHD2, ABI2, ABL2, ABLIM1, ACAA2, ACAP2, ACKR3, ACOXL, ACP3, ACSL4, ACTR2, ADCY1, ADGRG6, ADGRV1, ADM, ADNP, ADNP2, ADPRHL1, ADRA2A, AFAP1L2, AFF3, AFF4, AGO1, AHCTF1, AHNAK, AKAP11, ALG11, ALG9, ALMS1, AMHR2, AMMECR1, AMPD3, ANKFY1, ANKIB1, ANKRD12, ANLN, ANPEP, AP3D1, AP4M1, APC, APOBEC3B, APOLD1, APP, APPL1, AQR, ARB2A, ARFGEF3, ARG1, ARHGAP1, ARHGAP28, ARHGAP5, ARHGEF12, ARHGEF2, ARHGEF38, ARID2, ARID4B, ARL5A, ARL5B, ARL6IP6, ARPP19, ARRDC3, ASAP2, ASH1L, ASPM, ASXL2, ATF2, ATF7IP, ATL2, ATL3, ATM, ATP11A, ATP1B1, ATP2A2, ATP2A3, ATP2B4, ATP8B2, ATRX, ATXN1, BACH1, BAZ2A, BBX, BCL9, BCLAF1, BCOR, BDP1, BIRC5, BIRC6, BLTP2, BLTP3A, BMP6, BMPR2, BOD1L1, BPTF, BRCA1, BRCA2, BRD3, BRD4, BRSK1, BRWD1, BSN, BUB1, BUB1B, C14orf132, C18orf54, C2CD3, C5orf15, C6orf62, CABIN1, CACNA1H, CALR, CAMKK2, CAMSAP1, CANX, CAPZA2, CASP2, CBFB, CBL, CBLL1, CBX5, CCDC91, CCNB1, CCNB2, CCNG2, CCNI, CCNT1, CCSAP, CD164, CD24, CDC14B, CDC20, CDC73, CDCA3, CDCA5, CDCA8, CDK12, CDK5RAP2, CDKN3, CELSR2, CENPE, CENPF, CENPM, CEP295, CEP55, CEP68, CERK, CFAP251, CFAP263, CGGBP1, CHD1, CHD3, CHD6, CHML, CHRD, CHRNA5, CILK1, CIP2A, CIT, CKAP2L, CLASP1, CLCN4, CLDN12, CLDN8, CLOCK, CMTM4, CNGB3, CNKSR3, CNOT1, CNOT6, CNOT6L, COL4A2, CPD, CPNE3, CPT1A, CREB1, CREB3L2, CREBL2, CRISPLD2, CRMP1, CSF3R, CSNK1A1, CSNK1G1, CSNK1G3, CTDSPL, CTSK, CTTNBP2NL, CXADR, CYB561A3, CYFIP2, CYP4V2, CYTH4, DAG1, DCAF16, DCAF7, DCDC2, DCK, DCP1A, DDX21, DDX6, DENND1A, DENND1B, DEPDC1B, DGKH, DHX29, DHX40, DIAPH3, DIDO1, DIP2B, DLG3, DLGAP5, DMXL2, DNAH5, DNAH8, DNAJC13, DNAJC3, DNALI1, DNMT3A, DOK6, DPY19L4, DPYSL2, DPYSL5, DRC7, DSE, DSP, DYNC1H1, DYRK1A, DYRK3, ECE1, ECT2, EDEM3, EEF2, EFNB2, EHHADH, EIF2S3, EIF4E, EIF4EBP2, EMB, EML5, EMSY, ENAH, ENO1, ENPP3, EP300, EPHA3, EPHB4, ERC1, ERCC6L, ESCO2, ESPL1, ETNK1, EVC, EWSR1, EXOC5, EXPH5, FAM13A, FAM20B, FANCD2, FANCI, FARP1, FBLN2, FBXL18, FBXO21, FBXO30, FEM1C, FGB, FGD6, FGF13, FGR, FKBP9, FKTN, FLVCR1, FOXJ3, FOXK1, FOXM1, FOXO3, FOXP1, FRS2, FRY, FSD1L, FZD3, G0S2, G2E3, GAB1, GAB2, GABRB3, GALNT7, GASK1B, GATAD2B, GCN1, GCNT1, GDF11, GDI2, GFPT1, GFRAL, GINS4, GLG1, GLP1R, GLYATL3, GMCL1, GNAQ, GNG3, GNG4, GNL3L, GNPNAT1, GOLGB1, GOLM1, GOLPH3L, GPAM, GPBP1L1, GPR160, GPSM2, GSE1, GTF3C1, GTF3C4, GTPBP10, GTSE1, GULP1, H2AZ2, HCFC1, HEATR1, HEATR5B, HECTD2, HECTD4, HELZ, HERC2, HES2, HGD, HIPK1, HIPK2, HIVEP1, HIVEP2, HJURP, HLTF, HMBOX1, HMGXB4, HMMR, HNRNPA1, HNRNPUL1, HOOK3, HS2ST1, HSD17B12, HSP90B1, HSPA2, HSPA4, HSPH1, HTT, HUWE1, HYOU1, IDE, IFT172, IFT22, IFT70A, IGF2BP3, IGF2R, IL1RAPL1, INCENP, INO80D, INTS6, IPMK, IQGAP3, IREB2, IRF2BP2, ITGAV, ITGB2, ITGB4, JAG1, JMJD1C, KANSL1, KCNAB1, KCND3, KCNJ3, KCNQ5, KCTD16, KDM5A, KDM5B, KHDRBS1, KIAA1549, KIDINS220, KIF11, KIF14, KIF18B, KIF1B, KIF20A, KIF21A, KIF23, KIF24, KIF27, KIF2C, KIF3B, KIF3C, KIF4A, KIF5B, KIFC1, KLF5, KLHL3, KMT2A, KMT2E, KMT5B, KNL1, KPNA2, KPNA4, KPNB1, KSR2, LASP1, LATS1, LCLAT1, LCN15, LCOR, LCORL, LETM1, LFNG, LHX2, LHX9, LIMD1, LIMS1, LIN7C, LMAN1, LMNB1, LNPEP, LPAR3, LPCAT2, LPGAT1, LPP, LRIG3, LRP1, LRP6, LRRC49, LRRFIP1, LRRTM3, LTBP2, LTN1, LUZP1, LUZP2, MACF1, MAGI3, MAN1A1, MAN1A2, MANF, MAP1B, MAP2K6, MAP3K2, MAP4K4, MAP9, MARF1, MARVELD2, MAST3, MBD5, MBTD1, MCCC2, MCM10, MDC1, MDM4, MED1, MED12, MED13, MED13L, MEGF8, MEGF9, MELK, MET, MEX3A, MGA, MIB1, MICAL2, MIER1, MIGA1, MIPEP, MKI67, MMD, MMP10, MMS22L, MPV17L, MRPS27, MSI1, MSL2, MTFR1, MTHFD2, MTMR2, MXRA7, MYBL2, MYCBP2, MYNN, MYO10, N4BP2, NAA30, NAA50, NAP1L1, NAV1, NBEAL1, NCAM2, NCAPD2, NCAPG, NCAPG2, NCAPH, NCOA1, NCOA6, NDRG1, NEB, NEDD4L, NEIL3, NEK2, NF1, NFAT5, NFIA, NFXL1, NIN, NIPBL, NME5, NME7, NMNAT2, NMU, NONO, NOTCH2, NR2C2, NR4A2, NRARP, NRGN, NRIP1, NRP1, NSD1, NSD2, NSD3, NUBPL, NUDT12, NUF2, NUP155, NUP50, NUSAP1, NXPH4, OCLN, ONECUT2, OR51E1, OR51E2, OSBPL8, OSR2, PABPC1, PANK3, PAPOLA, PARD6G, PARP1, PBK, PBRM1, PBX1, PCBP2, PCGF3, PCLAF, PCM1, PDE3B, PDE4D, PDK3, PDSS2, PDZRN3, PEG3, PHC3, PHF12, PHF20, PHF3, PHIP, PHTF2, PITPNC1, PKDREJ, PKIB, PKNOX2, PLA2G12A, PLEKHG2, PLEKHH1, PLEKHM3, PLK1, PLK2, POGK, POLK, POLQ, POLR1A, POMK, POU2F1, PPIP5K2, PPP1CB, PPP1R10, PPP6C, PRC1, PRDM15, PRKAA1, PRKAA2, PRKDC, PRPF40A, PRPF8, PRR14L, PRRC1, PRRC2A, PRRC2B, PRSS1, PRSS54, PRUNE2, PSME4, PSRC1, PTAR1, PTGER3, PTMS, PTPN14, PTPN4, PTPRS, PTTG1, PUM1, PUM2, PURA, PURB, PXDN, RAB19, RAB21, RAB27B, RAB3B, RABEP1, RACGAP1, RAD21, RAD23B, RAD54L2, RANBP2, RAP2A, RBM12B, RBM14, RBM27, RBM33, RC3H1, RC3H2, RCC2, RCN3, RDH10, REEP3, REPS2, REST, RETREG3, RFX3, RFX7, RICTOR, RIF1, RIMS1, RIN2, RIN3, RIPOR1, RIPOR2, RLF, RLIM, RNF141, RNF144A, RNF169, RNFT2, ROBO1, ROCK1, RORA, RPGRIP1L, RPS6KA6, RRP1B, RSF1, RTKN2, RTN3, SACS, SALL2, SBF2, SBK1, SBNO1, SCAF11, SCAI, SCAMP1, SCML2, SEC16A, SEC24B, SEL1L, SELENOI, SEMA3G, SEMA6C, SENP5, SENP7, SERINC5, SERPINE2, SESN3, SETD7, SETX, SF3A1, SF3B1, SGMS1, SGO1, SHANK2, SHF, SHROOM2, SIM2, SIPA1L3, SIX4, SKIL, SLC12A2, SLC16A7, SLC19A2, SLC1A1, SLC1A5, SLC22A10, SLC24A1, SLC26A2, SLC2A13, SLC30A4, SLC35F5, SLC36A4, SLC37A3, SLC38A1, SLC38A2, SLC5A3, SLC6A17, SLC6A8, SLC7A1, SLC7A11, SLC7A5, SLC9A6, SLX4IP, SMAD2, SMAD5, SMC3, SNAP23, SNN, SNRNP48, SNX27, SOBP, SOCS4, SON, SOS1, SOX4, SOX6, SP1, SPAG5, SPATA6, SPC25, SPEN, SPIN4, SPOCK1, SPOPL, SPRED1, SPRED2, SPTB, SPTLC2, SRCAP, SREK1, SRFBP1, SSR1, SSR3, SSRP1, SSX2IP, ST13, ST7, ST8SIA4, STAB1, STEAP2, STK3, STK38L, STMN1, STRN, STXBP4, SUSD6, SUV39H2, SYT11, SZT2, TAB3, TACC3, TAFA2, TANC1, TAOK1, TBC1D16, TBC1D4, TBL1Y, TCF19, TCF7L2, TCTN1, TCTN2, TDRD1, TET2, TET3, TFF3, TGFB1, TGIF2, THADA, THAP5, THOC5, THSD7A, TIA1, TK1, TLE3, TLL1, TLN1, TMCC2, TMED10, TMEM106B, TMEM123, TMEM167A, TMEM170B, TMEM176B, TMEM181, TMEM212, TMEM33, TMEM38B, TMPO, TMTC4, TNFRSF11B, TNFRSF19, TNKS, TNKS2, TNRC6B, TOGARAM1, TOP2A, TOPBP1, TOX3, TP53BP1, TP53INP1, TPP2, TPPP, TPX2, TRAPPC10, TRIM13, TRIM23, TRIM59, TRIM68, TRIO, TRIP10, TRIP11, TRIP12, TRIQK, TRPS1, TRRAP, TSNAX, TTC3, TTC33, TTYH2, TTYH3, TUBA1B, TULP4, U2AF2, UBA6, UBE2C, UBE2K, UBE4A, UBE4B, UBR3, UBR4, UBR5, UBXN7, UGGT1, UGT2B28, UHRF1, UHRF2, USF3, USP10, USP15, USP34, USP37, USP45, USP54, USP6NL, USP9X, UTP14C, VASH2, VCPIP1, VEZF1, VPS13A, VPS13B, VPS13C, VPS13D, VPS53, VSTM2L, VWA2, VWF, WASF2, WASF3, WASHC5, WDFY3, WDHD1, WIPF2, WNK2, WNT5A, WWP2, XBP1, XPNPEP3, YEATS2, YLPM1, YOD1, YTHDF3, YWHAE, ZBBX, ZBTB20, ZBTB37, ZBTB38, ZBTB39, ZBTB40, ZBTB41, ZBTB44, ZBTB6, ZBTB8A, ZC3H13, ZC3H6, ZCCHC18, ZDBF2, ZDHHC17, ZFHX2, ZFHX3, ZFP1, ZFP69B, ZFX, ZIC2, ZIC5, ZKSCAN1, ZKSCAN7, ZMPSTE24, ZMYND10, ZMYND8, ZNF106, ZNF141, ZNF148, ZNF197, ZNF217, ZNF236, ZNF250, ZNF260, ZNF277, ZNF286A, ZNF318, ZNF33A, ZNF432, ZNF445, ZNF462, ZNF490, ZNF493, ZNF510, ZNF516, ZNF518B, ZNF557, ZNF585B, ZNF587, ZNF608, ZNF609, ZNF615, ZNF616, ZNF618, ZNF623, ZNF638, ZNF652, ZNF665, ZNF678, ZNF681, ZNF708, ZNF709, ZNF717, ZNF765, ZNF778, ZNF780A, ZNF780B, ZNF81, ZNF813, ZNF827, ZNF836, ZP1, ZSCAN2, ZSCAN22, ZYG11B
